Paper: PMC8858953
Gene lists read by software from the paper's tables and supplementary files (Rummagene). Names were converted to human gene symbols, whatever the organism studied; row order is not kept.

Column: fimmu-13-810317.nxml--Target_gene_s
Caption: and cellular biological behavior of RA FLSs, including proliferation, migration, invasion, and apoptosis ( **Table 5**)  The aberrantly expressed circRNAs in RAMMP2CNPTAB2Sirt1 pathwayTLR4PPM1AHIPK2–HDAC4AKT1, IκBα NF-κBmTORDAS28
Genes (34): MMP13, TLR5, TBX5, DICER1, PDK4, PIAS3, SOCS3, IGFBP5, TXNIP, KDM1A, CAV1, FAF1, CCN2, SEMA3A, SPRY1, XIAP, CCR4, STAT3, PIK3R2, MDM4, SIRT3, HMGA2, JAK3, HMGB1, PARP2, FSTL1, MARCKS, ADAM10, TRAF2, IKBKE, XBP1, SOX5, CXCL12, HDAC4

Column: fimmu-13-810317.nxml--Related_genes
Genes (7): TLR4, TAB2, PPM1A, MMP2, HDAC4, HIPK2, CNP

Column: DataSheet_1.docx-0-Target_gene
Caption: XIST/let-7c-5p/STAT3 axis, LINC01197/miR-150/THBS2 axis, GAS5/miR-128-3p/HDAC4 axis, and OIP5-AS1/miR-448/PON1, respectively. The details are presented in **Table S1**  Click here for additional data file
Genes (10): STAT3, MAPK1, YY1, MMP15, PON1, PIAS3, TLR4, ADAMTS9, SCUBE2, HDAC4

Column: DataSheet_1.docx-1-Target_gene
Genes (8): TLR4, CNP, TAB2, HIPK2, MMP2, HDAC4, PPM1A, AKT1
